Paper: PMC12829745
Source: Rummagene, which extracts columns of genes from supplementary tables. Genes are given as human symbols even where the study used another organism, and not in the table's order.

Column: jhi_20250088.nxml-Table_1-
Genes (9): C2 C3 C4A C5 C6 C7 C9 CFI FH
